Paper: PMC12748836
Source: Rummagene, which extracts columns of genes from supplementary tables. Genes are given as human symbols even where the study used another organism, and not in the table's order.

Column: 41598_2025_28244_MOESM7_ESM.xlsx-GOTerms-Clusters1_2-Genes
Genes (19): MRPL23, VSTM2L, B4GALT6, RPL27, DACT3, PPP2R5A, BLOC1S2, RNASEK, MTHFD2L, MTMR9, SYN1, CREBBP, CNOT11, RTN4RL2, ATXN2, NPTXR, JUND, ANKRD13C, ULK2
